Gene lists read by software from the paper's tables and supplementary files (Rummagene). Names were converted to human gene symbols, whatever the organism studied; row order is not kept.

Genes (42): KIFC1, TRAIP, TMEM132A, CABYR, ORC1, G6PD, HDAC11, DNASE1L3, CCNB2, EXO1, MARCO, TGM3, CENPW, BAIAP2L2, LAPTM4B, CDK1, FUT2, KIF18B, CCNE2, TRIM16, PNMA3, ADAM23, TMIE, CENPL, MAD2L1, CDC45, GTSF1, ROBO1, BCO2, DBNDD1, SHISA4, TRIM45, CDT1, CLGN, IL17D, TXNRD1, SLC6A8, CDCA2, CELSR3, STMN1, CBX2, LPL
Column: Supplementary_Data2.pdf-0-FOXM1

Genes (42): SKA3, AXIN2, DSCC1, TRNP1, FBXO32, ZSWIM5, CDCA5, AURKB, TNNT1, GNAZ, CNFN, PTH1R, LYVE1, WDR76, CDCA7, THBS4, MYCN, CENPA, UBE2S, PTTG1, EEF1A2, PKMYT1, SPOCK1, CYP17A1, SPP1, NQO1, NOTCH3, PI3, GTSE1, RMI2, NUF2, SKA1, SFN, PRR11, CFP, MMP11, BIRC5, CDKN3, TM4SF19, SUSD4, RACGAP1, RRM2
Column: Supplementary_Data2.pdf-0-PYCR1

Genes (41): UPK3A, NXPH4, GLUL, E2F8, SPC25, S100P, MDK, PLCB1, ADAMDEC1, HOXA3, C21orf58, LYZ, EPHB2, MYO1A, KIF20A, NUSAP1, HES6, STXBP6, RAD51, CDCA3, BCAS1, CCNP, SLC6A9, DUOX1, GMNN, CENPH, MKI67, CPNE7, CD34, DTL, MYBL2, FCN2, E2F1, SRXN1, UGT2B11, ASPM, FAM111B, TTK, NCAPG, COXFA4L2, ACSL4
Column: Supplementary_Data2.pdf-0-ESCO2

Genes (42): MCM2, ITGB4, PIF1, BUB1, CCNF, TMEM150B, TCF19, HHIPL2, KIF11, CCNB1, HAVCR1, SLC44A5, CCNE1, COL7A1, KIF23, NPM2, ITGA3, C1QTNF3, CKAP2L, NDC80, C12orf75, FBXL16, SERPINI1, HOXA10, CDC20, MCM10, CDC25A, TONSL, CRHBP, DEPDC1B, PRC1, CD109, ESM1, TP53I3, COCH, CCDC34, PRR19, IL33R, CENPK, OIP5, GPM6A, MELK
Column: Supplementary_Data2.pdf-0-SLC2A5

Genes (42): RAD54L, ZP3, FBXL18, AURKA, UBE2C, KIF18A, AKR1C3, COXFA4L3, ALOX15B, TOP2A, CDKN2A, MND1, REG4, SACK1D, MNS1, NRCAM, TKT, CYP2C8, CLEC1B, LCN2, NKD1, EFNA3, VSIG1, SLC26A6, ENTREP3, CDCA8, VASH2, TPX2, GINS1, UBE2T, ANLN, ZWINT, ECT2, CENPM, PDZK1IP1, IGF2BP3, CDC6, NEB, CENPF, APOBEC3B, TESC, STIL
Column: Supplementary_Data2.pdf-0-TRIP13

Genes (41): HJURP, PLA2G1B, TIMD4, CLDN15, NAV3, PLK1, DLGAP5, TK1, BIK, TNNC1, HAMP, KIF2C, OLFML2B, PRR15, UCHL1, HMMR, KIF15, ORC6, ADM2, HMGA2, FERMT1, RAD51AP1, CEP55, VIPR1, CLEC4G, DNAJC6, RNF157, MPZ, SPC24, RNASEH2A, MEX3A, TROAP, SLC5A11, ASF1B, ARHGAP11A, NCAPH, PZP, SHCBP1, C5orf58, MMP9, BUB1B
Column: Supplementary_Data2.pdf-0-CENPE

Paper: PMC11406422
